Paper: PMC3538590
Source: Rummagene, which extracts columns of genes from supplementary tables. Genes are given as human symbols even where the study used another organism, and not in the table's order.

Column: pone.0053510.pdf-1-Target
Genes (10): ADCY1 ADCY2 ADCY3 ADCY4 ADCY5 ADCY6 ADCY7 ADCY8 ADCY9 GAPDH
